Paper: PMC8007140
Gene lists read by software from the paper's tables and supplementary files (Rummagene). Names were converted to human gene symbols, whatever the organism studied; row order is not kept.

Column: KAUP_17_1725377.nxml--Types
Caption: autophagic receptors are also needed to ensure the recognition of specific cargos for degradation (**Table 1**)  Brief description of receptors for organelle-specific autophagyMitophagyRHOT1MFN1/2BNIP3LFUNDC1BNIP3AMBRA1BCL2LI3FKBP8CHDHDISC1Inner mitochondrial membraneCardiolipinReticulophagySEC62ER-tubulesRTN3NucleophagyLysophagyPexophagyPEX14ABCD3Ribophagy
Genes (12): ABCD3, AMBRA1, BNIP3, BNIP3L, CHDH, DISC1, FKBP8, FUNDC1, PEX14, RHOT1, RTN3, SEC62
